Paper: PMC11587903
Gene lists read by software from the paper's tables and supplementary files (Rummagene). Names were converted to human gene symbols, whatever the organism studied; row order is not kept.

Column: fnut-11-1492380.nxml-TABLE_2-Protein_Abbrv
Genes (52): ACOX1, ACOX3, ALDH1A2, ALDH1A3, CAMKK2, CAT, CLDN3, CLDN7, CPT1A, CPT2, DHRS1, DHRS11, DHRS4, DHRS7, DRG1, FABP2, FASN, FUT2, GPX1, GSR, IKBKB, IL1RN, JAK1, JAK2, KEAP1, MAPK1, MAPK14, MAPK3, MAPK8, MUC2, MYD88, NFKB1, NOS1, NQO1, PRDX1, PRDX2, RDH10, RDH13, RDH14, RDH16, RXRB, SCARB1, SCD5, SOD1, SOD2, STAT3, STAT6, TAB1, TJP1, TJP2, TLR2, TRAF6

Column: fnut-11-1492380.nxml-TABLE_3-Protein_Symbol
Genes (13): AGR2, CLCA1, CLDN3, CLDN7, FCGBP, KLK1, MCAM, MUC13, MUC2, MUC4, TJP1, TJP2, ZG16
